Paper: PMC10097421
Gene lists read by software from the paper's tables and supplementary files (Rummagene). Names were converted to human gene symbols, whatever the organism studied; row order is not kept.

Column: elife-81656-supp5.xlsx-Sheet1-Unnamed_1
Caption: cellular state transitions along the inferred latent time in the stromal continuum (Figure 3C, **Supplementary file 5**)  List of the 300 top-ranked likelihood genes shown in Figure 3C
Genes (255): NFKBIA, FCGRT, YWHAB, ARPC3, SERBP1, GNLY, SCNN1D, KTN1, ZFP36L1, ARPC5, DEK, CP, SSBP1, DNTT, ATP5MJ, GYPC, SAMD11, TKT, HMGB2, FUS, SPCS1, YWHAE, SKI, NDUFB1, HINT1, PSMB9, NOP10, ITGB2, SRSF3, RAC1, FXYD5, WRAP73, SLC35E2B, COTL1, ISG15, ATAD3B, TNFRSF18, CDKN1C, U2SURP, TMEM52, ZEB2, SRSF11, ACAP3, HNRNPU, CTSS, GSN, PLCH2, RTN4, CTSC, SF1, PRRC2C, GSTO1, TF, HSP90B1, LAMTOR4, MS4A6A, HES4, PNISR, H3-3B, TNFRSF14, HES5, MORN1, COX7B, SMIM1, TRA2B, KLHL17, ERH, ARPC2, HERPUD1, KLF6, PRKCZ, INTS11, YBX1, PLPP3, EIF5, PARK7, CALD1, CDK11A, PEBP1, MRPL20, MNDA, TTLL10, TALDO1, CEBPD, CSTA, DVL1, ATAD3A, TCF25, HMGN2, IGFBP5, B3GALT6, VIM, CD74, VCAN, MGST3, CDK11B, CAST, IFI16, ACTR2, PTPRC, ERP29, TPM3, ENO1, SEPTIN7, ATP5MK, ASAH1, ATP5MC2, SRRM1, NAP1L1, GNAI2, P4HB, HNRNPD, SSU72, B2M, S100A10, LAPTM5, SSB, YBX3, HSP90AA1, VCAM1, TPM1, PLAC8, TMEM240, TMSB4X, CHL1, CD63, AURKAIP1, PTGES3, ANP32A, GTF3A, SAT1, TYROBP, ANXA2, LAPTM4A, RBM39, PSAP, FNDC10, LGALS1, CFD, RAN, CCNL2, HNRNPR, EEF1D, EMP3, ELOB, TPI1, CD37, TNFRSF4, STMN1, AP1S2, PERM1, PABPC1, XRCC5, HP1BP3, PUSL1, HSPA8, TXNIP, CAPZB, MORF4L1, VWA1, PANK4, GNB1, RER1, LRRFIP1, LEPR, TUBA1A, H2AZ2, EIF3E, NPM1, CXCL12, LRRC47, UBE2D3, MZB1, C1QTNF12, ACTB, MMP23B, EEF1B2, CYBA, RHOA, NOC2L, BTF3, PPIA, FAAP20, MXRA8, ANP32B, SERPINB1, DUT, SRSF7, SEC61B, C19orf53, ESM1, DRAP1, IGFBP2, NADK, CALR, PLAUR, DDX3X, FCER1G, PRDM16, RBM3, GMFG, TRIR, SELENOP, DCN, LGALS3, SEC11A, YWHAZ, JUND, NUCB2, LCP1, ANKRD65, NUCLEOLIN, COPE, ATAD3C, HMGB1, COX6C, MYL6, APP, PEX10, SRGN, UQCRH, SH3BGRL, MEGF6, SARAF, BLVRB, SDF4, UBE2J2, SNU13, CALM1, EGR1, ATP5F1B, LMNA, DDX24, HNRNPH1, MMEL1, TYMP, COL1A2, PKM, NFKBIZ, NDUFB2, IGFBP7, AGRN, SNRPD1, APLP2, PSMA7, PRXL2B, CPTP, ANXA5, MIB2, CCNL1, ANXA1, TAS1R3, HLA-DQA1, TNFAIP6, PLEKHN1
